Gene lists read by software from the paper's tables and supplementary files (Rummagene). Names were converted to human gene symbols, whatever the organism studied; row order is not kept.

Genes (7): ACKR2 CENPX DIO2 DIO3 MAB21L3 UBA7 USE1
Column: 42399_2020_Article_349.nxml--Time_line_days
Caption: measured oxygen saturation, the respiratory rate, and the mechanical supports is summarized in Table **1**  Evolution over the days of oxygen saturation, oxygen flow of the mechanical support, and drug treatmentD1D2D3D4D5D6D7D8D9D10D11D12D13

Paper: PMC7301626
